Paper: PMC13701852
Source: Rummagene, which extracts columns of genes from supplementary tables. Genes are given as human symbols even where the study used another organism, and not in the table's order.

Column: v1.xml-Table_1-Target
Genes (7): LSS HMGCR DHCR24 SQLE CYP51A1 FDFT1 DHCR7
